Paper: PMC12228278
Source: Rummagene, which extracts columns of genes from supplementary tables. Genes are given as human symbols even where the study used another organism, and not in the table's order.

Column: 12917_2025_Article_4880.nxml-Table_3-Gene_symbol
Genes (9): ATM, ATR, BRCA1, BRCA2, CHEK1, CHEK2, RAD51, STK11, TP53
